Paper: PMC2423196
Source: Rummagene, which extracts columns of genes from supplementary tables. Genes are given as human symbols even where the study used another organism, and not in the table's order.

Column: 1471-2164-9-202.nxml--Gene_name
Genes (13): CCL15, CCNK, CLASRP, CLPTM1L, HSF4, PDSS1, PEX10, RAB30, RAD9A, RCC1, STAT2, WDR36, ZNF32

Column: 1471-2164-9-202-S2.xls-hg16_A5E_tandem_exons-Unnamed_2
Caption: The consensus motif for 5'ss of mammalian genes is known as CAG/GTRAGT (at positions P-3P-**2**)  Additional file 2Supplementary material. The data contain inferred and classified human as well as mouse alternative exons used in this study. Part 1) human A5Es, tandem splicing exons; 2) human A5Es, major proximal forms; 3) human A5Es, major distal forms; and 4) mouse A5Es, tandem splicing exons  Click here for file
Genes (151): ABCC12, ABLIM3, ACAD9, ADH6, ADPRM, AGR2, AHCYL1, AK3, AKAP13, ALS2CL, ANKRD29, APOE, ARL2BP, ASMTL, ATP1A1, BAZ2A, BCAM, BRCA2, BRSK1, CABP2, CAPRIN2, CASD1, CCNC, CCNK, CCZ1, CCZ1B, CD44, CD63, CDC27, CEP162, CEP63, CHI3L1, CHMP6, CINP, CLASRP, CLDN12, CLPTM1L, CNPPD1, CNTROB, COL1A1, COL1A2, CRYL1, CTU2, CYP4X1, DDX1, DDX19B, DDX24, EHBP1L1, EIF3F, EIF4A1, EIF5B, ERMAP, ESYT3, FABP5, FBXO21, FDPS, FLOT1, FOLH1, GABRB3, GIN1, GNL3L, GORAB, GPR107, HIRIP3, HMGA1, HNRNPA1, HNRNPU, HNRNPUL1, HPS1, HSF4, IGHMBP2, ITGB8, IVNS1ABP, KAT2A, KPNB1, LAMA5, LDHA, MICAL1, MICAL2, MINDY2, MKKS, MMADHC, MRE11, MS4A1, MSTO1, MTF2, N4BP2, NDUFAF6, NOP53, NPAS2, NR2F6, NUDCD1, ODF2, PABPC1, PCID2, PDHB, PDSS1, PECR, PELO, PEX10, PHGDH, PHLDB2, PLK1, PMPCB, PPP1CC, PRPF3, PTCD3, PTK2B, PTOV1, PTPMT1, RAB30, RABAC1, RAD9A, RASA4B, RBM39, RCC1, RFXANK, RHOF, RMP64, RNF2, RPL13A, SCARB1, SGK2, SLC38A12, SLC39A13, SLC44A1, SNX14, SQOR, STAT2, STK32C, SUPT6H, TAF1A, TANGO6, TBX22, TKT, TMBIM6, TNNT1, TOMM40, TRAPPC14, TRIM28, TRIM65, TTLL7, TUBG2, UQCRC1, VPS41, VTI1B, VWCE, WDR36, ZNF16, ZNF207, ZPR1

Column: 1471-2164-9-202-S2.xls-hg16_A5E_tandem_exons-Unnamed_11; 1471-2164-9-202-S2.xls-A5E_major_distal_tandems-Unnamed_1
Genes (108): ABCC12, ABLIM3, ADH6, AGR2, AHCYL1, AK3, AKAP13, APOE, ARL2BP, ASMTL, ATP1A1, BAZ2A, BCAM, BRSK1, CAPRIN2, CASD1, CCNC, CCNK, CCZ1, CCZ1B, CD44, CD63, CDC27, CHI3L1, CHMP6, CLDN12, CNPPD1, CNTROB, COL1A1, COL1A2, CRYL1, CTU2, CYP4X1, DDX1, DDX19B, DDX24, EIF3F, EIF4A1, EIF5B, FABP5, FDPS, FLOT1, GORAB, HMGA1, HNRNPA1, HNRNPU, HNRNPUL1, HPS1, HSF4, IGHMBP2, ITGB8, KAT2A, KPNB1, LAMA5, LDHA, MICAL1, MINDY2, MKKS, MMADHC, MS4A1, MSTO1, MTF2, N4BP2, NOP53, NPAS2, NR2F6, NUDCD1, ODF2, PABPC1, PCID2, PDHB, PDSS1, PECR, PELO, PHGDH, PHLDB2, PLK1, PMPCB, PPP1CC, PRPF3, PTCD3, PTOV1, PTPMT1, RABAC1, RASA4B, RBM39, RCC1, RFXANK, RMP64, RPL13A, SCARB1, SGK2, SLC44A1, STAT2, STK32C, TANGO6, TKT, TMBIM6, TNNT1, TOMM40, TRAPPC14, TRIM28, TUBG2, UQCRC1, VPS41, VTI1B, ZNF207, ZPR1

Column: 1471-2164-9-202-S2.xls-hg16_A5E_tandem_exons-Unnamed_12; 1471-2164-9-202-S2.xls-A5E_major_proximal_tandems-Unnamed_1
Genes (36): ADPRM, ALS2CL, ANKRD29, CABP2, CEP162, CEP63, CINP, CLPTM1L, EHBP1L1, ERMAP, FBXO21, FOLH1, GIN1, GNL3L, GPR107, HIRIP3, IVNS1ABP, MRE11, NDUFAF6, PEX10, PTK2B, RAB30, RAD9A, RHOF, RNF2, SLC38A12, SLC39A13, SNX14, SUPT6H, TAF1A, TBX22, TRIM65, TTLL7, WDR36, ZNF16, ZPR1
